Source: Rummagene, which extracts columns of genes from supplementary tables. Genes are given as human symbols even where the study used another organism, and not in the table's order.

Genes (6): STAT3, TYK2, JAK3, STAT1, STAT2, JAK2
Column: 12864_2025_12307_MOESM3_ESM.docx-0-Gene; 12864_2025_12307_MOESM4_ESM.xlsx-Fold_change-Table_S4_Fold_change_values_corresponding_to_Figures_2-4

Genes (41): LAMP3, OAS3, GHR, IFI27, IFIT3, LY6E, EXOC3L1, PLA1A, AGRN, OAS1, EPSTI1, OASL, CMPK2, MT2A, CXCL10, IFIT2, CIMAP1B, LILRB5, IFI44, IL5, SIGLEC1, ISG15, IFI44L, USP18, IFIT1, KCNJ10, BCL2L14, H3C6, XAF1, MX1, ETV7, OTOF, LINGO3, CD276, ID1, IFI6, SERPING1, HERC5, IFITM3, OAS2, RSAD2
Column: 12864_2025_12307_MOESM4_ESM.xlsx-Fold_change-Unnamed_1

Paper: PMC12771743
